Paper: PMC8660091
Gene lists read by software from the paper's tables and supplementary files (Rummagene). Names were converted to human gene symbols, whatever the organism studied; row order is not kept.

Column: Table_4.xlsx-TMC_eQTLs_PANCAN-Unnamed_1; Table_4.xlsx-TMC_eQTLs_PANCAN-Unnamed_14; Table_4.xlsx-TMC_eQTLs_PANCAN-Unnamed_24; Table_4.xlsx-TMC_eQTLs_PANCAN-Unnamed_25
Caption: cancer ( Figure 4B ). The cancer-associated genomic changes of TMCs were listed in **Table S4**  Click here for additional data file
Genes (5): TMC7 TMC5 TMC6 TMC4 TMC8
